Gene lists read by software from the paper's tables and supplementary files (Rummagene). Names were converted to human gene symbols, whatever the organism studied; row order is not kept.

Genes (12): NIPA2, MED12, THSD7B, ZNF595, PTEN, SCN11A, SPOP, CDKN1B, PIK3CA, PIP4P1, TP53, FOXA1
Column: 12885_2016_Article_2209.nxml--HNSCC
Caption: for the same cancer based on published data from analyses similar to ours (Table **2**)  Comparison of candidate driving genes of same cancer type from AYAs with those from all age groupWES (n = 279)Agilent SureSelectIllumina HiSeq95X61MutSigAffymetrix SNP 6.0GISTICCDKN2AFAT1TP53CASP8AJUBAPIK3CANOTCH1KMT2DNSD1HLA-ATGFBR2FADDCSMD1SOX2LRP1BEGFR

Genes (16): FAT1, USP6, CDH1, AXIN1, PTCH1, SMAD4, BAP1, SETD2, MSX1, NOTCH1, TP53, ITGB4, ANK2, CNMD, CHD5, FOXL2
Column: 12885_2016_Article_2209.nxml--Unnamed_3

Genes (16): LRP1B, FAT1, CSMD1, CASP8, AJUBA, SOX2, NSD1, HLA-A, CDKN2A, NOTCH1, PIK3CA, EGFR, TGFBR2, TP53, KMT2D, FADD
Column: 12885_2016_Article_2209.nxml--Unnamed_4

Paper: PMC4772349
